Source: Rummagene, which extracts columns of genes from supplementary tables. Genes are given as human symbols even where the study used another organism, and not in the table's order.

Genes (18): CA3, NME3, AKAP10, SNAPC4, MYCL, GABRA2, PTMA, SYT7, CLK2, NRN1, KIFC3, BCL3, NDUFV1, PFKP, FKBP11, PLTP, ID1, BFAR
Column: v1.xml-Table_3-Genesymbol

Paper: PMC6333085
